Paper: PMC11405269 (part 1 of 2)
Source: Rummagene, which extracts columns of genes from supplementary tables. Genes are given as human symbols even where the study used another organism, and not in the table's order.

Column: 41417_2024_785_MOESM2_ESM.xlsx-original-Gene; 41417_2024_785_MOESM2_ESM.xlsx-sorted-Gene
Genes (112): GMFG TSTD1 AAMP SMC2 EIF1 YBX1 ENO2 H2AC20 ANPEP HSPA13 G3BP2 BZW1 SERPINH1 PSME3 EEF1G COPG1 GRPEL1 CORO1C LGALS1 S100A6 FNBP1 EEA1 SERPINB2 DDX21 TXNRD2 SMC4 NUDC EIF4G1 TPT1 SH3BGRL CTSB EIF4G2 MAN2B1 IPO9 SBDS LAMTOR5 DYNLRB1 CNPY3 SQSTM1 RRM1 TUBB6 RCN1 LMNA UGDH ITGB1 PSMB10 ICAM1 HDLBP GOT1 PLEK PGM3 PTPN11 CKAP4 VIM ANXA5 DDX5 EIF5B ACAA2 UAP1 IVD IPO4 TKFC CARS1 ALDH18A1 CSDE1 ANXA2 EEF1B2 GFPT1 HINT2 ACSL4 HSPB1 NAMPT TXNDC9 ARFGAP1 PREX1 IPO5 GOLGA3 MANBA PSMB5 LRCH4 CALU KPNA2 HK1 FXR1 PDCD4 CDK1 BLVRB IPO7 TARS1 ACO1 DCXR CAPN2 TPM4 DYNC1I2 CD44 SPN DECR1 SRRM1 NIBAN2 PABPC4 LDHA STAU1 HSPA5 EEF2 GLRX3 CAB39 ATP6V1H CCT8 RRBP1 SOD2 NUFIP2 NAP1L1

Column: 41417_2024_785_MOESM4_ESM.xlsx-Mix_1-GN
Genes (466): AGFG1 SEC22B MPRIP RIC8A CDC42EP1 ANKIB1 EPB41L3 ARHGEF40 WDR20 TJP2 DNM1L PHACTR4 FARP1 GMIP COIL TPR PRKCA MARK2 TBC1D15 RRP36 DOCK10 PAK1 PBX2 NAP1L1 SQSTM1 ZC3H11A CDC20 NME2 HDGFL2 NCOR2 NFATC2 SNX1 TBC1D4 DBNL APBB2 PAPOLA PAK2 PHRF1 SPTBN1 SNIP1 IMPDH2 DBN1 MED26 ACSS2 USP14 PDCD4 GOLGA4 WAPL ZDHHC5 PRKAR1A MYH9 PROSER2 CDK12 CDK11A MYBBP1A CHAF1A CARHSP1 IRF2BP1 LRWD1 KANK2 CHD1 LRRFIP2 KIF4A BUD13 ADD1 ANLN ACLY AHSG COPE SP110 PEAK1 NUCKS1 EIF4ENIF1 PPP1R10 PHLDB2 ACIN1 RCSD1 SRRM1 ABLIM3 PIK3C2A CCAR1 TERF2 HMGA2 ERRFI1 CDK7 TRIM28 PDHA1 FMNL2 BCL9L BAG3 AP3B1 FLI1 BCLAF1 EML3 MARCKSL1 SEC24B HAT1 CTTN STMN1 SRSF7 MYO9B RBM12B RPS3 ZNF768 DCAF5 SUPT5H RBM33 SF3B1 CD2AP EIF4B LARP1 MAP1S RANBP2 NDRG1 PLEC NKAP PCBP2 RBM15 TMPO GSK3A TSLIG2 BACC1 CHCHD3 SRRT ZYX SNW1 UBAP2L TNS3 HDAC7 ABL2 PNISR HNRNPH1 PAXX RGPD8 PELP1 NOP2 SASH1 NRDC SNRNP70 PNN DOCK7 G3BP1 HELZ2 SRSF11 PCYT1A CSRP1 TBC1D5 CAVIN1 RALY BOD1L1 EIF4G2 CENPF NFS1 DPYSL2 HACD3 SH3KBP1 ITGA4 RBM10 DYNC1H1 FHOD1 MAP4 NUMA1 MCMBP MCM2 N4BP1 AHNAK SNTB2 SRRM2 WRNIP1 RPUSD2 DIDO1 TNS1 ERF SETD2 TP53BP1 HJURP ATXN2L NEFM PRRC2C NIFK LZTS2 RIPOR1 RUNX1 SLCO4A1 HDGF STOML2 PTTG2 MAP7D1 CANX NUP155 GFPT1 IRF2BPL WIPI2 FOSL2 RPL12 TTC33 CNOT2 KLC2 FMNL1 BCKDHA TRIO ARPP19 PARVA SLC35H1 CDK13 HNRNPK AKAP12 VDAC2 SIK3 NAGK SORBS3 SPAG9 STK10 PPP1R18 PRRC2A CDK1 FOXK2 MAP4K4 DLGAP4 SPEN NOPCHAP1 EPS8L2 TCOF1 RCAN3 RCC1 L3MBTL3 ATRX FLNA TCEA1 CNTNAP4 TJP1 ARHGEF7 VCL ATXN2 GPATCH8 JUN PGM2 PTPN12 HSPB1 PATL1 WDR33 MAP2K2 MDH1 PUM1 TBC1D10B SH3BP1 EEF1D MAP4K5 RBM25 CWF19L2 ARID1A BRAP EFHD2 SRFBP1 AKT1S1 NFIC NUP214 PCM1 PDLIM4 ARAF MAP3K20 PDLIM1 DFFA MARCKS FOXK1 SIPA1L1 CCNK AAK1 RBM39 PPIG LMNB2 SURF6 RANBP3 ZNF148 SFPQ SLU7 ZSWIM8 MEPCE TAOK1 USP24 RPL4 HMGXB4 PRPF40A CLSPN TMEM33 RSL1D1 HSPD1 XRN2 ZC3HAV1 CPSF7 ACTL6A TJAP1 TPI1 HIRIP3 SRGAP1 DAB2 ANKS1A RAB11FIP2 TPX2 PTGES3 SMARCC1 TCF20 PHLDB1 SCYL2 KMT2B SLAIN2 DAXX ATF7IP RAB11FIP5 PRKD2 EIF3C CCDC6 CNOT12 RNF169 SNAPIN VIM SACK1H NMT1 CTNND1 SRSF9 U2SURP LIMA1 MTA1 RIN1 MICALL1 TNRC18 NOC2L PPFIA1 STIM1 CLDN11 RRAD SIRT6 SAFB BIN1 YBX1 PHF3 FIP1L1 TUBA1B KLC1 BICD2 DLC1 ARHGAP35 THRAP3 LRCH3 ZNF217 LMNA CCDC86 JPT1 CCDC9B PABIR1 HNRNPA1 POLR2A IGF2BP1 CHAMP1 PAG1 NFATC2IP CCNL1 SIPA1L3 ZNRF2 EDC3 CDC42EP4 EIF4G3 ATP13A3 TRIP12 TASOR HMGA1 WDR77 KAT7 DCAF10 COPRS MAP1B PAICS FCHO2 RBMX JMJD1C PHLDA2 LIN54 SLTM SLC38A10 BNIP2 CHD4 NIPBL PDS5A HSP90AB1 BAG6 ZC3H18 KIF13B MRGBP OCIAD1 ILF3 TANC2 IRF2BP2 SEC31A MLF2 NAV1 RAI14 EPS15L1 XRCC6 RB1 SON FLII DNTTIP2 ZNF609 ANKRD17 PI4KB ERC1 EPN2 PUM2 PML CLASP1 PRP4K TOP2A SSRP1 CEP170 LIG1 NES NSRP1 PRC1 KHSRP CCNY NSFL1C NUCLEOLIN YTHDC1 ZNF622 GPS1 MOCOS NUFIP2 TXLNA LSM14A TFPI2 ARHGEF2 ZC3H13 DPYSL3 CALD1 CD44 KPNA2 SAMD4A ZBTB21 DENR PPP1R12A PALM2AKAP2 DNAJC5 TRA2B CCM2 CDK2 PARN RAVER1 VIRMA EIF4G1 ZNF185 PPFIBP1 CLIP1 GIGYF2 ARHGEF18 PRKRA NCOR1 PPP4R2 TSC1 NUP98 GFPT2 AGAP1 ATN1 KMT2D NUP35 PPAN KHDRBS1

Column: 41417_2024_785_MOESM4_ESM.xlsx-Mix_2-GN
Genes (1313): CEP43 NRDC BRD3 TPD52L2 SRRM2 DYNC1LI1 YTHDC1 EIF3E NSUN2 PER1 HNRNPUL1 PRCC SAFB DYNC1LI2 TMEM87B RELCH SH2D3C RBM25 SKA3 RBM39 CIT FLNB MATR3 PPP1R12C GREM1 DOCK2 SH3KBP1 SNAP23 KSR1 YWHAZ LARP1B PRR5L FOXJ3 CSNK2B KPNA3 NUP155 FAM53C DAP JUND SFPQ JPT1 SMARCC2 BRD8 TICRR NCK1 STXBP5 DDX51 ARID3A CLIP1 ASCC3 RBM4 RBM12B TRPT1 MYO18A PSMD1 GPATCH8 COPA TJAP1 DLG5 PPIL4 RBMS1 CHD1 AKIRIN2 RPS10 EEF1B2 REEP4 SASH3 CBL CDK1 LSM12 CAMSAP1 YEATS2 MAP1S CSNK1E GAB1 SDE2 UBE2J1 TOX4 PHLDB2 ESF1 HSF1 IRF2BPL KHSRP MYO9B BUD13 NDRG3 NAV1 PABPN1 AKAP13 RAPGEF2 UBR1 CTR9 ZYX ZFP91 RFX7 BCL2L12 FAM117B HSPB1 ASMTL CTNNB1 PLEC POLD3 SLIRP STUB1 ZNF639 TAF15 PAXX TRAFD1 FKBP1A CCDC86 GTF3C2 STK38 NFATC2 NCAPH NCAPD2 USP20 ACKR3 RABEP1 MARCKS TJP2 LIG3 EBAG9 CDK11B AMPD2 PIKFYVE SRSF11 G3BP1 RACGAP1 PHLDB1 ACLY SLK MAP3K20 PROSER2 UBR4 CDC16 LMO7 EIF5B RPS17 MTMR12 ZMYND8 MELK HIRIP3 RAI14 CIAPIN1 FOXP1 EEF1G UNCX PGRMC1 AKT2 TPI1 ATG2B BNIP2 SQSTM1 MIOS RBMY1A1 RNF25 TLE3 ACSS2 SNRNP70 TMEM87A CLASP1 SAMD1 ABI1 WDR70 TOP2B ULK1 PKN2 MAP4K4 DCAF1 OPTN RB1CC1 MKNK2 CDK13 BACC1 HDAC4 CAMKK1 ZC3H4 POU2F2 STAU1 MED19 DGCR8 LIMA1 PRKAB2 CLNS1A NOLC1 NUP153 SPINDOC CRACR2A PABIR1 PGM2 MRGBP NUP188 MACF1 RPS6KB2 USP36 RBM5 PAK4 MARK3 MARCKSL1 SSBP4 BAG2 SNAPIN PRC1 FRYL VGLL4 SLCO4A1 PGM1 ARHGAP45 LSG1 MAP3K3 SAMSN1 KLC2 DNM1L LRWD1 MSANTD3 OTUD5 NOP2 TPX2 KIF20B GIGYF1 NUF2 DSN1 ZRSR2 DHX8 CTNNBL1 DDX3X TP53BP2 UHRF1 ANAPC2 YLPM1 PPP1R14B RMDN3 RAD9A CDT1 PNPLA2 SLC35B2 ARHGAP23 ZNF622 DHX9 SPAG9 EIF2S2 MYBBP1A HUWE1 CENPB PI4K2A SCYL2 HNRNPH3 NUCLEOLIN CTBP2 LASP1 NCAPH2 SFSWAP SMN2 CNOT4 KAT6A MLF2 COIL EIF3F PCYT1A BIN2 NCAPG ARPP19 DCUN1D5 ARHGAP15 CDYL NAP1L1 SATB1 CD34 CLK3 DOCK4 PTPN7 CDCA5 EVL AGAP1 STAT3 ATRX EDC4 ZNF768 IKBKB KIF23 SCFD1 PDS5B LCP1 DENND1A RANBP1 DDB2 HSPBP1 DLGAP4 WBP11 GPBP1 MAP3K4 ARCN1 PPP4R2 SSB ARHGEF18 PPHLN1 PLEKHO2 WDR26 NOP58 HAUS6 MAPK8IP3 XRN2 DDX1 SLAIN2 COASY LRRFIP1 SRRT MAP3K2 ATAD2 SRSF7 WDHD1 U2SURP MAP2K2 PARG CDK2 TNS3 FMNL1 DPYSL2 MYCBP2 RPL4 STRIP1 OSBPL11 ITSN2 ATRIP AFF4 EIF3B RPRD2 MTBP IWS1 MED26 RNF113A WDR3 EEF2 SNIP1 STAT5A IMPDH2 ARRB1 INPPL1 HELZ FAM76B SUDS3 TRA2B DAB2 KIAA1143 BLTP3B LUZP1 PRKDC ARHGEF2 HMGA1 TCEA1 CEP97 U2AF2 MICALL1 PEAK1 EIPR1 USP47 PTPN1 FOSL2 MAP7 MTFR1L DCAF10 PCBP1 HMGXB4 BOD1L1 NIN ARMCX3 UBXN1 XRCC6 PURB PXN NKAP RCSD1 CDC42EP3 ANLN UBA2 ZNF22 SET CDV3 ZNF687 ABCF1 PARP4 AEBP2 KLHL22 SIPA1L1 SCAF1 RRAS2 RPS27 SYNJ1 NAP1L4 MBD3 DCP1A DNAJC5 CDC6 VCPIP1 PGM2L1 FANCI KLC4 TFAP4 CBX3 CDAN1 KIF15 FLII MEX3D CBFA2T3 SH3BP5L C9orf78 SETDB1 CHLSN GPATCH2 ATXN2 UCKL1 NCBP3 GATAD2A GMPS CALU DNAJA1 ARFGEF2 NEK9 CDCA3 NUP35 EFHD2 RABL6 PSMA5 ORC2 PRKCI TOR1AIP1 VIRMA SRP72 NELFE LARP4 PRKCD AKAP11 BAG6 DSG2 ERC1 KPNA2 GAPVD1 LMNB2 AKAP17A DCK PABIR2 PTK2B SLC12A7 TCF3 CDC42BPA THRAP3 RAVER1 CAP1 IGF2BP2 RBM15B WNK1 SPICE1 CIC TXLNA WDR44 ARID1A PDCD5 NUP50 SART1 ARHGEF10 RECQL5 KIF18A NCOA3 TANC2 PTDSS2 GTPBP1 EZH2 PTPN2 SH3PXD2A ZCCHC8 MYC SUV39H1 FNBP1L CCM2 DYNC1I2 SYMPK PSMA4 ARHGEF6 ASH2L ANKLE2 EIF4G3 RPS6KA3 CEBPB DNM2 FAM117A BAG3 SPN KIF13B EFR3A DYNC1H1 SUPT5H BRD2 NCOR2 STK10 GTF2I RPLP0 SIN3A PSMD2 PLEKHM2 UNG ZNF148 DUSP6 CNOT2 ZC3HAV1 TPMT EIF3C AJUBA SLTM PDPK1 FNBP1 PKM BYSL MEPCE CAMKK2 EPN1 RING1 SPDL1 KHDRBS1 SRRM1 OSBPL3 RGPD8 TBC1D1 DBNL NUMB CENPC CCDC43 ADAR LIG1 FLNA CCNK RBBP6 ADD1 TBC1D15 FXR2 UCK1 NCBP1 PRKACB HDLBP RPS6 JMJD1C NELFA ARFGEF1 LSP1 WDR77 SIK3 RRAD WEE1 TTLL12 FILIP1L AAK1 ZNRF2 ARID4A MTA2 IQSEC1 MTA1 PAK2 SON TSC22D4 SSRP1 NOL4L FLYWCH2 FNBP4 CDK11A FAM120A CRTC2 ZBTB21 NFIC GIGYF2 CSRP1 THUMPD1 ERRFI1 COPB2 SMARCA4 SH2D5 JCAD CDCA7L TSC1 SCRIB WIZ CCDC9 LAT2 PRKAB1 NUP98 ESAM RAP1GAP2 TRIM25 TRPS1 SACK1G CHAMP1 SYNRG GRK6 ITPRID2 ESS2 MAP7D1 CCAR1 STK11IP PKP4 TNIP1 ZNF318 CANX TGS1 SRFBP1 FBL PARD3 MCRIP1 GORASP2 MIEF1 ELAC2 FAM53B RPLP2 LRRFIP2 RSF1 WIPF1 HNRNPK PDLIM4 BRAT1 SMTN RNF34 RPL14 STX4 TBC1D25 NIPBL KANSL1 TELO2 PTPRC EIF5 ANAPC1 PRKAA1 HSPD1 CAAP1 TERF2IP PRKAR1A PRKD2 BRF1 ELAVL1 PNN BMP2K EIF2A ARHGAP25 TOE1 TBC1D2B INO80B CLSPN WDR62 PSD4 PTK2 ORC6 XRCC1 EPS15 FNDC3B MAP1B MAPK1 SLC16A1 PRPF40A LARP7 DMAP1 AATF SNX3 GRK2 GSE1 RBM12 TBC1D10B ASAP1 PRAM1 DNAJC9 CALD1 VIPAS39 FOXK1 IPO5 BAIAP2L2 RASAL3 TNIK ANKRD17 HNRNPA3 KANK1 PPP2R5D KIF1B RPS3 ZFYVE19 CHEK1 FRMD6 NUP107 LYN AHNAK TPT1 OSBPL5 MTMR3 RIPK2 PUM1 USP8 BBX SEC16A TRA2A TEX2 PSEN1 ABL1 CHD4 RFFL LMNB1 SNX17 VAMP4 APIP RAB12 BCL9L PIAS1 ALKBH5 DKC1 PPAN TMF1 PAK1IP1 PUM2 RPRD1B SF3B1 NFKB1 IRS2 DDX21 MACC1 LIN52 ZC3HC1 TTK TBC1D4 UBL7 PPP1R13L SETD2 SRSF1 RANBP3 ARGLU1 RBM14 ERCC6L ZC3H13 SH3BP1 RAB11FIP1 GOLGA4 CABIN1 SMCR8 ERGIC3 IFI16 PFKP KMT2D KAT7 FLI1 UBA1 ARL2 MOCS3 PHACTR2 GPS1 MIA2 OTUD4 TCF12 CSTF3 POP1 OSBP IL1A SDAD1 PPP1R18 FAF1 VDAC2 OGFR VDAC1 HEMGN TERF2 SLBP SCAF11 NDRG1 CR2 KIAA0930 PLEKHG3 VIM NFATC2IP TAF6 IGF2R ARK2N TLK1 LRCH3 MDC1 CSPP1 OGA DDX39A PDCD4 REPS1 SP110 PAG1 PPFIBP1 FERMT3 ABI2 NFRKB MTMR6 ARAF WDR20 PRPSAP2 DHX29 AFDN N4BP1 RPUSD2 UBAP2L CHTF18 PI4KB PJA1 NEK4 CEP152 PHF3 PGM3 RPP30 NUCKS1 SRPK1 NPAT POLR2A MAP3K8 TOP2A PTPN11 MEF2D MCM4 CDK7 SMARCC1 GAB3 PANK2 PDIA6 CEP131 EIF3A WASHC2C MARK2 PML MAPKAP1 MSH6 MCM2 PLA2G4A PIEZO1 PDS5A UBR5 ALS2 APPL1 SAMHD1 PRKAR2A CENPF PRKRA ACIN1 MRE11 TPR SF3B2 NUP88 STIM2 COPRS CTPS1 TNS1 HNRNPA2B1 ILF3 NOB1 PATL1 EGLN1 CCDC88A DTX3L MAD1L1 MIB2 NSFL1C SAFB2 EIF4G1 EPB41L2 PSIP1 INCENP CPSF7 DOT1L SUGP1 MYO5A LGALS1 TRIM24 DENR BSG MFAP1 USP42 F11R PRKCB EPS15L1 EIF4B CCNL2 MED1 ZDHHC5 AKT1S1 NUMA1 C11orf58 SNTB2 UNK CBFB CLASRP ZC3H12C EIF4EBP1 ADAM17 STRN4 GBF1 EIF2B4 PDE7A ERCC5 PBRM1 GNL1 BCL9 BAIAP2 PHIP PTPN12 HABP4 KCNAB2 SKIC2 MINK1 NOP56 RANBP2 ABL2 BCR ERF PRRC2A NOP14 EPB41L5 ZNF609 TRIP10 NUP214 TOPBP1 ETV6 PCBP2 GTF3C3 NCAPD3 CUL4A BCKDHA NONO NKTR H1-10 CCDC6 PNKP NAA15 PRKCQ IFIT3 NEK1 TCOF1 LARP1 HSPH1 KNOP1 NOPCHAP1 PDHA1 RIC8A SMC4 TOMM70 AAAS USP10 BIN1 SNTB1 LCP2 SUGT1 KRI1 CLK2 SOS1 ATN1 REXO2 PPIG WRNIP1 SYAP1 BET1L RAD23B PHACTR4 ICE1 RPL12 MEA1 POU2F1 CARHSP1 UCHL3 ELF4 SVIL PHF6 THOC2 TTC33 ZC3H11A NUP160 SRSF10 SIPA1 BICD2 RRBP1 SPECC1 ODF2 PLEKHA5 LARP4B FIP1L1 HNRNPU HAT1 EHD4 PTPRA ATP13A3 AHCTF1 ARFGAP2 POLR1F ACTL6A HDAC1 PPP1R10 LSM14A DIDO1 MKI67 TMOD3 CHAF1B SLC35H1 EIF4EBP2 SNX2 PTPRCAP TBC1D5 RIN1 DDX41 ELL ACAP2 PPP6R3 GSDMD ESYT1 AGFG1 ELF1 NIBAN2 SP100 PBK STIM1 WAPL ANKIB1 RBL2 AKT1 RAD23A NOSIP GLCCI1 BAZ1A RSL1D1 GOSR1 RBM33 TALDO1 SIK2 TFPT CD2AP EAF1 CLIP2 HMGCS1 SRF PCF11 PNISR OCIAD1 GTF3C4 KANK2 MICAL3 NDE1 BTF3 IL6 SORBS3 S100A13 CEP55 ZNF592 MFF EIF4ENIF1 MORC2 GAPDH SZRD1 NELFB DDX42 ZC3H14 PPP1R12A FKBP15 MPST LYL1 EIF4G2 MIDEAS YBX1 NFIL3 CRTC1 MCM3 EDC3 ACACA CEP170 PAK1 CRTC3 CD44 DYRK1A FASN RASGRP2 PHRF1 ARHGAP12 TAOK3 FTSJ3 STAT1 ZZZ3 RB1 TRAM1 SNX16 SF1 G3BP2 TMPO NUP210 ATXN2L GMIP BCL11A NUFIP2 STRN STK11 PCM1 CFL1 HNRNPD SLC9A1 HDAC7 MTDH RAMAC KCTD12 KMT2B CENPT TNRC18 SPTBN1 TYK2 KPNA4 CCNL1 BRD4 PCNP CYTIP UFD1 MYH9 CHAF1A MAP1A TFIP11 SEC31A RUNX1 NPM1 MREG RBMX PGAM1 SSR1 ZC3H7A PAICS ADD3 CWF19L2 TRIM33 HJURP CHMP3 AMOTL1 RNF20 ITGA4 TP53BP1 PPP4R3A DOCK5 NOC2L DFFA CDC26 ABLIM1 ALDOA RCC1 TTC7B EXOC7 MAST2 ARFGAP1 CHCHD3 SIRT2 LEMD2 RRM2 RBM17 SRCAP EEF1D ARHGAP5 NCOA2 IBTK NBN INTS3 PTTG2 RAD54L2 GFPT1 RIOK1 EML3 CAD STMN1 CLASP2 MCMBP SGTA EPRS1 INF2 NCOR1 CNOT12 DNTTIP2 NF2 IVNS1ABP RCAN1 ZC3H18 RRP1B DCAF15 CCDC102A TFDP1 PTGES3 FOXK2 DAXX FRMD4A BCLAF1 C1orf52 PROSER1 UBXN7 SEC24B GTF2F1 ENO1 RPL23A IRF2BP1 PPP1CB CTNND1 SND1 DOCK10 SRSF9 CCNY ZNHIT6 PSMA3 CDK12 TSC2 ARAP1 PGK1 MPHOSPH8 PGRMC2 PYGO2 EIF3H ARPC5L CDCA2 KALRN IARS1 SUFU CDK16 HMG20A PARN BAD SH3GL1 GATAD2B PRP4K HSPA4 PRRC2C IRF2BP2 GPALPP1 ARHGAP17 RPTOR MPRIP MYEF2 YRDC TSHZ3 SNW1 SURF6 BCKDK GPN1 RAF1 AP3B1 ZNF830 LPXN HCLS1 EIF3G RIPOR1 RBL1 HDGFL2 USP24 TLN1 DDX20 MAT2B PPP1CA SRSF6 CDK17 RIF1 PKN1 PPP1R35 CTTN RBM10 DPF2 RALY NME2 PPFIA1 DNMT1 NACA RCOR1 CEP135 RRAGC TRIP11 PHC3 TRIM28 KLC1 TRIP12 LRCH1 AGPS KTN1 SCAF8 SPTAN1 BAG4 HACD3 CASP4 MAP4 TASOR ZRANB2 NUSAP1 SERBP1 EHD1 WDTC1 CASC3 RBM15 HDGF SCAF4 UBE2O HDAC2 MYH10 RALGAPA1 MAP3K11 PBX2 WIPI2 RBM6 C12orf43 BCL3 HNRNPH1 HCFC1 NF1 ARHGAP1 NMT1 KIF11 DOCK7 EML4 FHOD1 LATS1 SIRT6 SNX15 PRR12 NHERF1 WRAP53 SSBP3 PLEKHA2 FBXO4

Column: 41417_2024_785_MOESM4_ESM.xlsx-Mix_3-GN
Genes (450): RANBP3 ZC3H13 SLC9A1 DPYSL2 HSPD1 CNOT2 SMARCC1 ADD1 NIFK PNISR BCKDHA PRRC2C TMPO NAGK GIGYF2 HACD3 SRSF7 NIPBL OCIAD1 CLDN11 YBX1 RBM33 KHDRBS1 AKT1S1 FAM76B ELAVL1 SNTB2 TPX2 BAG3 BAIAP2 YAP1 EIF4G1 SRSF10 USP24 ARHGEF7 RAP1GAP2 ILF3 LRCH3 NDRG1 MCM2 BRAP KLC2 RNF20 FIP1L1 KIF1B UBAP2L HNRNPH1 ZSWIM8 FMNL1 HSP90AB1 SCAF8 ABL2 ITPRID2 SDAD1 WDR33 TCEA1 STMN1 BUD13 ANXA2 GMPS CCDC86 NAP1L1 GPS1 MSANTD3 BIN1 CAD DOCK10 SGPP1 HNRNPK CHAMP1 BOD1L1 PHLDB1 CEP170 ATP13A3 PDHA1 WRNIP1 OSBPL11 PRC1 CLASP1 MAP4 MED26 TJAP1 VIM SERBP1 BAD CCDC9B CCNL1 ALG3 EPS8L2 ITGA4 PRKD2 PALM2AKAP2 RCAN3 BNIP2 USP14 FOSL2 DYNC1LI2 BAG6 HELZ2 TBC1D10B FLII FNBP1L FHOD1 NAV3 NES PKM MYO9B GORASP2 DOCK7 CDC42EP4 TCF20 TICRR NOL8 AHNAK RIN1 AHSG SNRNP70 FLNA AP3B1 PROSER2 CTTN CSRP1 LRWD1 PTTG2 PCYT1A PHACTR4 NUCKS1 CHAF1A GFPT1 AFDN TRIM33 MAP3K20 NCOR1 PCM1 ZBTB21 JMJD1C CARHSP1 SAMD4A PRP4K CTNND1 MAP1B MCMBP MYBBP1A PRRC2A RBM39 KPNA2 EPS15L1 GIGYF1 IRS2 EIF4G3 PHF3 ZNF638 MARCKS CCDC6 SRRM2 FARP1 BCL9L KANK2 DOCK5 U2SURP PUM1 DPYSL3 HDGF ARHGEF40 TERF2IP TOMM34 RBM15 EEF1D SNIP1 PPP1R12A CNOT12 SACK1H SASH1 WIPI2 SNW1 SRSF11 SH3BP4 RUNX1 ZNF687 CDC20 SLTM CDK12 PUM2 PDLIM4 HMGA1 SPECC1 MICALL1 SPTBN1 LIN54 PDCD4 MAPK14 PEAK1 ACTL6A MDH1 EFHD2 FLCN DNM1L PPFIBP1 KAT7 LDB1 RBM12B NAV1 DMAP1 NUP98 MAPK8IP3 BICD2 GFPT2 STOML2 SEC16A TXLNA CTNNB1 VCL COPRS CALD1 IFI16 LARP1 EDC3 PAK1 SQSTM1 PTK2 SIK2 IRF2BP1 PAK2 TCOF1 TLE3 ACIN1 USP8 PNN SCAF11 SH2D4A THOC2 MAP2K6 CDK13 PLEKHO2 NKAP CD2AP VDAC1 ERRFI1 SRSF9 ITSN1 NFATC2 ZFYVE19 NFIC BACC1 PML ARHGEF18 KHSRP FBXO4 IRF2BPL SH3BP1 NCOR2 RRAD NUP155 TRIP10 ABI2 CLSPN RCC1 GSK3A RGPD5 APBB2 TJP1 SON NEFM SIRT6 NUP153 POGZ HNRNPA1 UBE2J1 TFPI2 TPD52L2 ZC3HAV1 TBC1D15 NUMA1 EIF3C CC2D1A CDK17 EPB41L2 HSPB1 NUP35 DBN1 NRDC RCSD1 SLU7 IRS1 NUFIP2 NMT1 MAP1S LSM12 SP110 ACSS2 ACLY TASOR TRIO LRRFIP2 GPATCH8 AKAP12 DFFA DNAJC5 THRAP3 PLEC SIK3 WDR20 TNS1 ARHGEF2 EEF2 IGF2BP1 PAXX CLASP2 TRIP12 LIMA1 MAP7D1 CLIP1 DLC1 FOXK2 LSM14A PI4K2A PHLDB2 KLC1 SEC22B CD44 SPAG9 SKIC2 XRN2 SRRM1 IRF2BP2 PRKCA ZNF217 RBM25 SUPT5H PRKAR1A GMIP TPR PXN SRFBP1 MAP2K2 TP53BP2 TRIM28 DDB2 RPS6KA3 SP100 AKAP10 CAVIN1 ARHGEF12 NUCLEOLIN LRRFIP1 CDK16 PHACTR1 PYGO2 RIF1 BCLAF1 ANKRD17 AAK1 PPAN CDC16 SFPQ PTGES3 SH3BP5L GTF2I YTHDC1 NOC2L VASP WDR77 DDX21 MYO5A CCAR1 ANKIB1 LIG1 CDC42EP1 PI4KB GTF3C2 SEC31A SIPA1L3 MAP4K4 TBC1D5 G3BP1 PPIG UBE2O ZNF185 RBM10 WAPL ANLN VDAC2 NFIL3 ZNF609 RPLP0 TRAFD1 WDR26 CLASRP POLR2A CCNYL1 RBMX STK10 FCHO2 PELP1 HMGA2 CHAF1B CDK7 TRIM25 HDGFL2 SF3B1 DYNC1H1 MRGBP ZYX PCBP2 VIRMA FLNB EPB41L3 RIPOR1 BICC1 CHD1 POU2F2 ARID1A CHD4 RSL1D1 PPP4R2 PHRF1 MEPCE LMNA TPI1 S100A13 RAB11FIP1 CDK11A RAPH1 IQSEC1 EIF4G2 SORBS3 AGFG1 SLC38A10 ABLIM3 ZNF622 ATXN2L IGF2R PPFIA1 KMT2D PBX2 SIPA1L1 FOXK1 TP53BP1 LASP1 ANKS1A MIB2 EPN2 RAI14 ERF XRCC6 JPT1 CDK2 SNX1 ATF7IP ZNRF2

Column: 41417_2024_785_MOESM6_ESM.xlsx-Differential_Express_Result-low_p_left_0_01_n_616_genes
Genes (591): NCBP2 UFM1 ZNF441 MPHOSPH10 TMA16 NIFK LDAH USP4 GFM2 ALKBH8 UTP23 MAP4K3 RAD50 RSBN1L KRR1 ACBD5 SPG11 ZCWPW2 INTS7 TLCD3A NT5C2 TBCCD1 HEATR5A PNPT1 FKTN KMT2C TMX3 NUFIP2 SEMA5B ZNF638 KLHDC10 RPS6KA5 ANXA3 DLG1 EXOC6 LRRC17 BRD10 HAVCR1 KIAA0232 RPS6KC1 SLFN11 SPOPL TPP2 ZNF655 SMC5 SGK3 SLC33A1 ZNF267 TADA1 LTV1 IDE CLASP2 RALGPS2 FAM185A KLHL42 ANKRD46 DYNC2LI1 MAP3K2 MKKS C5 WDR36 ZNF654 RASGRP3 ARL13B ELMOD2 ANKRD11 TNKS2 HACD4 MAK16 LIG3 ATP13A3 MTAP ZSCAN29 MAP3K1 GPATCH2 LARP1B KIAA1958 OMA1 ZCCHC4 SDAD1 ARL6 WDR43 KBTBD7 CDC14A IPO8 SYN1 CYP7B1 PEX2 SRPK1 DDX42 G3BP2 STAU2 RINT1 CHM VPS53 DDX47 VPS41 RBBP8 ATP2C1 ARL1 CDV3 TAOK3 RASAL2 SPATA1 NLN TCAF1 CASD1 TMX1 PCNX1 ZNF780A CUL2 JAG1 CCAR1 GPR180 TOMM70 ZNF442 EPM2AIP1 HEMK2 ATR RNF146 CLN5 SHLD2 TMEM192 GK5 CLOCK XPOT ZNF215 NOCT ELP1 GPD2 WASHC4 ETNK1 DCUN1D1 TNPO3 NSF SMCHD1 UBE2K MAP2K4 LIFR TFAM ZNF14 WT1 CLDN12 KBTBD6 MRPL32 PRR14L CUTC USP47 RABL3 LPCAT2 TAX1BP1 KBTBD3 ZNF813 MTR LAMP2 UBXN2B TGFBR1 LIAS AKAP10 STXBP5 ZNF684 DNAJC24 SLC30A9 IMPA1 ATP11A AFF1 KLHL11 MBTPS2 NKRF ZNF148 CLEC10A EDEM3 DCLRE1C PHKB FAR2 ABITRAM AGL MAN2A1 BRIX1 LSM11 ZCCHC2 DNAJC25 TOPORS BAZ1A MIOS ZC3H14 PTER ADPRHL1 STAM2 SUV39H2 SLC7A11 NUP98 RAB11FIP2 TP53BP2 DCAF1 ZNF714 COPG2 UEVLD BBS10 PIK3C2A POT1 GTF2E1 AP1AR TUBD1 PCYOX1 IFT88 UBE3C PPP3CB MLH3 NAA35 SMC4 XRCC2 ABHD3 P4HA1 MTERF1 SEC24D TGDS ALCAM GEN1 B3GALNT2 SPTY2D1 MLLT10 TCAIM GSPT1 NOC3L KPNA4 TNPO1 NFE2L2 ZBED5 ZNF33B HAUS6 SLC35B3 KMT2E ANKRD26 CCDC125 ADAM17 ANGEL2 CFL2 COG5 NUDT9 SOX8 SPIN4 GOLGA4 ENTPD7 AP1G1 DBR1 TTF2 DNAJC16 TET2 NAA16 ZNF700 NAA15 ZNF518A TSLIG3A LARP4 DHX36 SLX4IP ACTR8 TUBGCP5 SLC46A3 APOLD1 GALNT11 TTC27 YTHDF3 ZNF41 GTPBP10 PDCD6IP CEP78 MIB1 TRMT13 SERTAD2 POLR3G ZNF480 KIF3A ANAPC4 SNX14 OCRL DPY19L1 SLMAP FTO ABCC4 NKTR SLC9D1 METTL25 PANK1 GPR34 USPL1 GRPEL2 ABCE1 SLC19A2 POLR2B PCSK5 SCAMP1 TPR PIK3R4 CSNK1G1 ZBED8L PURB METTL15 B4GALNT4 TRMT5 SCAF11 YES1 RMP64 SRPK2 OTUD4 EED DPY19L3 ZNF281 RNF141 NLK APAF1 ZMYM2 TTC14 NMD3 CCDC88A USO1 NOL8 FNDC3B DTWD2 THUMPD1 C2CD5 BTBD8 WASHC5 BLM TYW1 CEP44 CEP290 CDK13 CLINT1 FAM20B ZNF518B LRRC58 METTL2B TMEM184C UBE2W ATG12 SPART NHSL1 STXBP4 ACTR6 G3BP1 ACSM3 PACRGL GPR141 NCR3LG1 MTMR9 TBC1D5 COG6 ZNF507 PUM3 HPS5 LONP2 HERC4 BLTP3B DOP1B ZNF23 ZNF19 GTPBP4 NCBP3 PSTPIP2 SLC35B4 PRR15L PLAA NHLRC3 ANO6 UTP3 ZNF398 TMTC2 MCTS2 DMXL2 ANKHD1 PDSS2 PYROXD1 AP3M1 NLRP2 PPP4R2 ZNF624 TBK1 SYNRG TMEM33 SPCS3 BTBD1 HACL1 TRAPPC11 ATP9B FAM149B1 TMED5 GTF2I ZMYM4 TRA2B CCDC47 ARL15 RCHY1 RPP14 ARFGEF1 DEPDC4 LNPK RANBP6 WAPL DCUN1D4 POGLUT1 ZNF765 MSL2 ZBTB11 BRCA1 HELQ PRMT3 DHX15 MTFR1 CRCP TRIM13 ZNF791 LMBR1 RPS6KB1 DDX60L METTL14 PARP4 BBS2 AVL9 KLHL8 ZNF33A UTP20 NAA25 ZNF799 POLR3B DDX52 CEP135 SLC24A4 RNF6 ZBTB6 ANGPTL1 LMLN PIBF1 PMS1 FOXN2 MAN1A2 SMC6 SMARCA2 DNAJC3 PI3 PPA2 DDX21 ZNF37A ERI1 SRPRB OTUD6B MSANTD4 FSD1L CEP162 BAZ2B SLC26A2 RMND1 HSPH1 FBXO22 GMCL1 NUDT13 ECM2 CPAP XPO4 LRRC4 TSEN2 ACACA CXCL11 KBTBD2 MGA PMFBP1 API5 ETV5 USP53 PEX1 GXYLT1 TRMT10C EPB41L5 PIK3CB SEC23IP NOM1 IKZF5 PIGN UBA6 FAM13B CEP76 GBE1 SLF1 KRCC1 ARIH1 CROT ICA1L DCUN1D2 PPTC7 IGSF10 KCNRG BCLAF1 SLC25A46 DIAPH2 TAF2 ZC3H8 SLC39A6 RCOR3 ZDHHC13 CCDC66 ZNF35 HEATR1 ORC5 CEP63 UTP15 GPD1L ZNF280C PPM1B TRMT10A HPS3 NUP107 XPR1 ZDHHC21 WDR5B ZNF25 CPD RIN2 IPO7 KLHL15 SACM1L IFT74 KPNA3 KCTD20 YWHAG STAR RP2 TM9SF3 BOD1L1 ELF2 UHRF2 LGALS8 ANKRD17 MKLN1 ABCA13 SLC30A7 RASA2 ZNF195 KLHL9 PIKFYVE ZNF761 E2F6 MAP2 MFAP3 WDR11 AKAP9 SNAPC1 FBXW2 VCPIP1 ZNF562 VPS54 SCYL2 EEF1AKMT2 SLC35A3 DBT EIF3A TTC17 DGKG RNFT1 ZNF230 ZKSCAN1 MINDY3 DDX50 QTRT2 AASDH FBXO28 FNDC3A SAR1A ITGB8 TRIM33 ZNF140 GNL3 IFRD1 CCDC126 THUMPD3 DHX32 PAQR3 MTARC1 MSH3 RLIG1 NR1D2 HIBCH NPEPPS GTF2H2C ZBTB34 KANSL2 PPHLN1 TMEM168 TMPPE SUDS3 DDX20
